Paper: PMC12165911
Gene lists read by software from the paper's tables and supplementary files (Rummagene). Names were converted to human gene symbols, whatever the organism studied; row order is not kept.

Column: 12672_2025_2970_MOESM14_ESM.xlsx-3hub-CFH
Genes (457): HGFAC, APOA5, MOGAT2, ADI1, TEAD4, TTR, PFKFB1, IGFBP4, BDH1, PC, ZSWIM1, FAM13A, CFHR5, TF, ACOT2, CDO1, PPP2R1A, KHDRBS1, SERPINA11, DCXR, ENPP1, ACOT1, TTC36, SYT9, TRIM28, MST1, ASGR1, PES1, LIPG, ACSM2B, RMDN2, ADH4, GDF2, SLC6A13, AZGP1, SLC2A2, CYP2D6, CRHBP, GATM, IGBP1, GLYATL1, ZNF512, IL27, NADK2, GMNC, CHAD, SERPINC1, ACSM2A, CYP4F3, CPN2, SLC22A7, UNC45A, ADH6, SC5D, KMO, AR, CCDC38, SLCO1B3-SLCO1B7, FBXW9, TMEM82, TMT1A, A1BG, MASP2, SLCO2B1, HSD17B13, BTBD2, SOD1, GLYCTK, CES3, SERPINA4, SLC25A47, ACAA1, SLCO1B1, ZNF629, SLC51A, TSKU, CYB5A, SLC22A1, TFR2, ARK2C, G6PC3, FIZ1, GLUD1, UGT2B7, AKR1C8, AKR1C4, MLXIPL, PDE3B, SLC47A1, ABCG8, SMOC1, CPN1, SMIM14, SORD, EPB41L4B, SLC66A2, PRODH2, ATP13A1, TMEM106C, ANGPTL6, CFHR4, CLEC1B, CDA, KHK, PPCDC, NPRL3, SULT2A1, ALDH1L1, CD5L, HMGCL, F12, EXOC3L4, IFT140, PON3, EHHADH, ACAT2, SEC14L2, CYP39A1, TLCD4, CYP3A4, FTCD, TMEM176A, C8A, SERPIND1, SLC25A13, CPS1, F2, ASS1, PROZ, TPGS2, SARDH, NTF3, HPX, HAAO, DGAT2, SLC25A15, SMYD5, ABCB11, ZG16, CFHR2, SLC1A2, BHMT, CD2BP2, SMLR1, ADAMTS13, GRIA3, ABCG5, ADH1A, SHD, SLC17A2, FETUB, KCNN2, SLC25A20, MASP1, C9, NR1I3, PAH, BCKDHB, SLCO1B3, APOC1, SPP2, GLYAT, ETNK2, INHBC, AASS, APOE, DCTN2, GBP7, MCRS1, DHRS4L2, AGMAT, ABAT, GSTZ1, F13B, CLIP2, FUOM, TMEM176B, TTPA, PHYH, ACADSB, A2M, LYVE1, SLC27A5, KDM8, EVA1A, SLC38A4, OIT3, ARG1, ABCA10, DPYS, AMDHD1, NABP2, SLC16A2, ANGPTL3, TRPC5, SLC46A3, SMAD3, RGN, PSAT1, GLTPD2, CYP1A2, ARID3C, ACSS3, MYRIP, UGT1A4, CDHR5, FGB, FGG, C3orf85, MMUT, RBP5, SLC38A3, MTTP, SFSWAP, CES1, ENHO, MSMO1, SCP2, MAN1A1, EHMT2, DHRS1, ITIH3, ALDOB, GRB7, ADRA1B, SIRT6, SLC2A9, MICALL2, CHAF1A, SLC22A25, PON1, HRG, UPB1, CYP27A1, CWC27, C1R, GCAT, APOB, HAO1, HSD17B6, TMEM220, HAGH, DNASE1L3, JPT2, GLS2, ALDH6A1, MFAP3L, BHMT2, MED25, CP, ACSM5, DDX23, AFM, MPC1, CA5A, ABCA6, SLC7A2, NAGS, ACVR1C, SLC6A1, SERPINF1, UGT3A1, ADRA1A, RDH16, ANG, PANK1, SLC25A42, HP, CNDP1, GPT, MAN1C1, PPP1R1A, PIPOX, GC, AKR1D1, ATP11C, RBP4, ECHS1, DMGDH, SERPINA10, AACS, PRG4, AMBP, APOA1, DHODH, ALDH5A1, FTCDNL1, PCK2, CDH23, RCL1, CYP2C8, FBP1, CCDC196, CFL2, PHYHD1, C6, INSIG1, SERPINA7, APOM, AGXT, CECR2, CCDC73, RANBP3L, SLC13A5, XAGE3, DHRS3, SERPINF2, CYP2C9, HPR, HAL, CMTM8, CD14, CYP4F12, TDO2, NEU4, PRMT2, DNAJC25, GCH1, ASPDH, CYP2A6, NAT2, SLC10A1, PKP4, GCDH, TRIM65, RNF125, ASPG, SELENOP, ADH1B, KLKB1, PLGLB1, C1S, ZNF500, KNG1, ECM2, BCHE, CYP4A11, ALB, FABP1, STAB2, GADD45G, UROC1, ALDH2, ACOX2, LDHD, NDST3, AATF, RBMX2, GTF2F1, CRYL1, IFT22, GREM2, ABCB4, F9, MTHFD1, MFSD2A, RIPPLY1, F11, LECT2, CAT, USH2A, PLGLB2, PCK1, APOH, SLC6A12, FCN2, AADAT, CPED1, APOF, STARD5, QDPR, GET3, ORM2, HNRNPA1, ESR1, CYP2E1, FXYD1, KCTD2, MT2A, CFHR1, ITIH1, PEMT, LEAP2, PNKP, ENPP3, NR1I2, PTGR1, MT-ND6, AQP9, OTC, RIDA, CYP2J2, CYP4A22, ORM1, ABCC9, GYS2, CD302, ALDH8A1, ZNF385B, CCL16, CYP4F2, ADRB2, PROS1, ACKR5, C2, LRCOL1, DHTKD1, GNMT, APOC3, UGT1A1, XRCC1, MAT1A, CCDC34, BMPER, PCNX3, GCGR, HGF, NR2C2AP, PBLD, FMO3, SOX5, SHMT1, CYP2B6, LCAT, DEPDC7, SLC61A1, PLA2G12B, FYB2, MPPED1, TPPP2, ALAS1, HJV, EPHX1, CPB2, AGXT2, C4BPA, HPD, ACSL1, DNAL4, ABCA8, FGA, GPT2, ACOT12, CTH, COLEC10, AHSG, NUGGC, ABCG2, APOA2, ZNF490, TIGD2, SLC25A18, PGLYRP2, CYP8B1, ZSWIM9, HAO2, C8B

Column: 12672_2025_2970_MOESM14_ESM.xlsx-4_SMR-probeID; 12672_2025_2970_MOESM14_ESM.xlsx-4_SMR-Gene
Genes (35): EPS8L2, NOP14, FMO1, LCLAT1, NPIPA5, ZNF107, LMBR1, GATC, ADORA2B, TAMM41, MTG2, F2RL1, PON1, RPS6KB2, OCIAD1, VN1R1, TSPAN8, PHF11, ZNF502, AHI1, BRI3, CIAO1, ACP6, ERAP2, YEATS4, LY6E, ZNF550, CDK2AP2, FMO4, ARFIP1, ZNF519, TMEM80, MRPL19, ANXA13, SLFN5
